Paper: PMC10861975
Source: Rummagene, which extracts columns of genes from supplementary tables. Genes are given as human symbols even where the study used another organism, and not in the table's order.

Column: mmc1.pdf-1-Unnamed_2; mmc2.pdf-6-Unnamed_2
Genes (14): VAV3 IL7R TNF IL31 LPAR6 CCL1 PRDM1 JUNB CD38 CCL5 DDIT4 CD7 SELL ACVR1C
